Gene lists read by software from the paper's tables and supplementary files (Rummagene). Names were converted to human gene symbols, whatever the organism studied; row order is not kept.

Genes (9): IL4, SPTB, IL2, IL3, IL5, SPTA1, IL6, EPB41, IL1A
Column: main.nxml--Item
Caption: items, the items with factor loading less than 0.5 were removed from the survey. **Table 1**  Rotated factor loading and Cronbach's alpha values for the questionnaire on cognitive load for nursing students studying pharmacology using interactive learning materialsIL1IL2IL3IL4IL5IL6EL1EL2EL3EL4EL5EL6EL7EL8

Paper: PMC9922678
